Paper: PMC9573920
Source: Rummagene, which extracts columns of genes from supplementary tables. Genes are given as human symbols even where the study used another organism, and not in the table's order.

Column: main.nxml--PROTEIN
Caption: in P(BF+AOx) treated birds and P(BF+AOx)+P(OA+EO) treated samples compared to control as observed in **Table 12**  Effects of phosphorylation changes on major growth and metabolic proteinsAMPKAKTHIFIRSLKB1MTORPDKPKCPKC-DPP2APTENS6K14E-BP1TSC2
Genes (9): MTOR, STK11, RPS6KB1, PRRT2, PTPA, PTEN, IARS1, AKT1, TSC2
